Gene lists read by software from the paper's tables and supplementary files (Rummagene). Names were converted to human gene symbols, whatever the organism studied; row order is not kept.

Genes (10): TPT1, DPCD, RNF125, CDC14A, PAM, SIK3, TGFBR3, MEIS1, CERS6, FAM107B
Column: neatseq_spp_bbae492.docx-0-Lane_1; neatseq_spp_bbae492.docx-1-Gene

Genes (10): PROM1, ZBTB16, BAALC, PLA2G4A, C1orf21, ZC3H12C, BEND4, CRACD, HIRIP3, LMO2
Column: neatseq_spp_bbae492.docx-0-Lane_1_1

Genes (10): HIRIP3, ZC3H12C, PROM1, LMO2, C1orf21, BEND4, BAALC, CRACD, APRT, PLA2G4A
Column: neatseq_spp_bbae492.docx-0-Lane_1_2

Genes (10): HMCN2, SRGAP3, PHF7, MYOM3, NELL2, SGMS1, TIAM1, DUSP4, TBCEL, RNF125
Column: neatseq_spp_bbae492.docx-0-Lane_2

Genes (9): FCRL1, ASIC1, MEIS1, DUSP4, ZFP62, PBK, HMCN2, IFITM1, CTBP2
Column: neatseq_spp_bbae492.docx-0-Lane_2_1

Genes (9): MEIS1, FCRL1, ASIC1, DUSP4, PBK, ZFP62, HMCN2, NUMB, CTBP2
Column: neatseq_spp_bbae492.docx-0-Lane_2_2

Genes (10): SHD, RGS18, SUOX, NPR3, TGM1, PLCB4, RAB31, MSRB3, THRSP, NDUFB3
Column: neatseq_spp_bbae492.docx-2-GENE

Paper: PMC11458747
